Paper: PMC9492769
Source: Rummagene, which extracts columns of genes from supplementary tables. Genes are given as human symbols even where the study used another organism, and not in the table's order.

Column: 41419_2022_5256_MOESM2_ESM.xlsx-Table_S1-Table_S1_Primer_information
Caption: GAPDH or HPRT. All experiments were performed in triplicate. Primer information is in Table **S1**  Table S1
Genes (11): HPRT1, HDAC2, HAND2, TBX2, GAPDH, HDAC1, PHOX2B, ISL1, ACTB, GATA3, MYCN

Column: 41419_2022_5256_MOESM4_ESM.xlsx-Table_S3-Table_S3_Gene_expression_values_log2TPM_of_SNHG1_MYCN_and_CRC_genes_in_CCLE_neuroblastoma_cells
Caption: members showed good expression correlation to SNHG1, except for TBX2 (Fig. 3F and Table **S3**)  Table S3
Genes (6): HAND2, ISL1, MYCN, TBX2, GATA3, PHOX2B
